Source: Rummagene, which extracts columns of genes from supplementary tables. Genes are given as human symbols even where the study used another organism, and not in the table's order.

Genes (741): ABCC3, ABHD17C, ABLIM3, ACLY, ACO1, ACTN1, ACTR2, ADAM10, ADAM19, ADAM8, ADAMTS1, ADAMTS15, ADAMTS20, ADAMTS7, ADAMTS9, ADARB2, ADCYAP1, ADD2, ADD3, ADPRS, ADRA2A, ADSS2, AKAP7, AKAP9, AKIRIN2, AKR1D1, ALDH18A1, ALDH1A2, ALG11, AMMECR1L, ANGPT2, ANGPTL2, ANGPTL4, ANKRD34C, ANKRD50, ANKRD9, ANOS1, AP2B1, AP3M1, APC, ARC, ARFGAP3, ARFIP1, ARHGAP6, ARID5B, ARPC5, ARPP21, ASTN1, ATAD5, ATF3, ATP2B1, ATP6V0A2, ATP8A2, AUTS2, B3GALNT2, B3GALT1, B3GALT2, B3GNT7, B4GALT5, BAALC, BBS2, BCL7A, BKGD, BLMH, BLTP3B, BPHL, BRINP1, BRINP2, BTBD8, BTG1, C11orf87, C1QL2, C1QL3, C1QTNF4, C1S, C6orf89, CA2, CABLES1, CACNA1D, CADPS2, CALB1, CALHM5, CAMKV, CAMSAP1, CAPRIN2, CASP3, CBLB, CCDC146, CCDC28B, CCDC80, CCDC88A, CCDC93, CCN1, CCNK, CCT2, CCT4, CCT5, CD44, CD80, CD81, CD9, CDC16, CDC42, CDC42SE2, CDH10, CDH7, CDH8, CDIN1, CDK14, CELF5, CENPV, CEP170B, CEP43, CEP63, CHEK1, CHIC2, CHORDC1, CHPT1, CHRDL2, CHST15, CHST8, CHSY3, CIAO2B, CIT, CLCN5, CLDND1, CLN6, CNGA2, CNN3, CNRIP1, COL1A2, COL24A1, COL3A1, COL4A1, COL5A1, COL6A3, COMTD1, CORO2A, CPN1, CPNE2, CPT1A, CRACD, CREBBP, CREM, CRHR1, CRHR2, CRIM1, CRIP2, CROT, CRTAP, CRYM, CTH, CTTNBP2, CTXN1, CXCR4, CYFIP2, CYP51A1, CYP7B1, CYRIA, CYTH3, DACT2, DAPK2, DARS1, DCAF7, DCHS2, DCLK3, DCLRE1A, DCP2, DCTD, DCX, DDHD1, DDIT4, DICER1, DIRAS2, DISP2, DLG2, DLG3, DLGAP2, DLK1, DNAJA4, DNAJB5, DOCK9, DOK4, DPYSL3, DR1, DRD3, DRD5, DTD1, DUSP1, DUSP10, DUSP26, DUSP5, DUSP6, DUSP7, DYNC1LI1, EDNRA, EIF2D, EIF3M, EIF4E, EIF4G2, ELF1, ENOX1, EPHA5, EPHA7, EPHA8, EPHB1, EPHB3, EPSTI1, ERC1, ERICH1, EVL, EXOC3, EXT1, F2RL2, FABP5, FAM117B, FAM151B, FAM241A, FBN2, FBXO15, FGL2, FH, FILIP1L, FNDC1, FNDC3A, FNDC3B, FNIP2, FOS, FOSL2, FOXF1, FRMD4A, FSCN1, FSTL5, FUT8, FXR1, FYN, FZD1, FZD10, FZD8, GABRA5, GABRB3, GABRG3, GALNT14, GALNT2, GAP43, GARNL3, GCAT, GDA, GDNF, GDPD5, GET1, GLB1, GLRA3, GLT8D1, GMDS, GNAI3, GNAQ, GOLT1B, GORASP2, GPATCH11, GPC6, GPHN, GPIHBP1, GPR137B, GPR158, GPR26, GPR3, GPR6, GPR63, GPR78, GPSM2, GPX1, GRIA2, GRM3, GRM8, GRPEL2, GSDME, GSG1L, GTF2E2, GTF2H3, GUCY1A1, GULP1, H1-0, HACD2, HAPSTR1, HCN1, HCN4, HEATR1, HECA, HECTD2, HERPUD1, HES6, HIVEP3, HMGN1, HMMR, HNRNPU, HOOK3, HRH3, HS3ST1, HS3ST5, HS6ST1, HSP90AA1, HSPA14, HSPA2, HSPA8, HSPH1, HTR2A, HTR7, ID3, IDNK, IFI27, IFRD1, IFT81, IGF1, IL1RAPL2, ILK, ING1, INSIG2, IQCB1, IQGAP2, IREB2, IRF8, IRS2, ISOC1, ITGA4, JPH1, JPT1, JUN, KATNB1, KAZALD1, KCNA1, KCNA4, KCNIP1, KCNIP2, KCNJ2, KCNJ3, KCNJ6, KCNK10, KCNK12, KCNT2, KDM1B, KDR, KHDRBS3, KIAA1549, KIF26A, KIF26B, KITLG, KLF2, KLF4, KLHL1, KLHL29, LAMA4, LARP1, LBH, LCLAT1, LDAH, LDHA, LGR5, LHFPL3, LHFPL6, LHX9, LINGO1, LINGO2, LMNB2, LMO7, LRATD1, LRR1, LRRC34, LRRC3C, LRRC8B, LRRK1, LRRN3, LRRN4, LRRTM3, LSM11, LSP1, LTO1, LYN, MAFB, MAMLD1, MAN2B2, MAP3K1, MBOAT2, MC1R, MC5R, MCF2, MCF2L2, MCPH1, MCUB, MDH1B, MEGF11, MEMO1, MESD, MFSD2A, MICAL3, MIEF1, MIGA2, MINPP1, MKNK2, MLC1, MMD2, MMP11, MMP15, MMP17, MMP2, MMRN2, MOGAT1, MRPL14, MRPL35, MS4A15, MSANTD1, MSANTD3, MTA3, MTERF3, MTG2, MTNR1B, MVB12B, MYCBP2, MYO16, MYO18A, NAA15, NANS, NAV1, NAV2, NAV3, NCBP2, NCEH1, NECAB2, NEFM, NEGR1, NEK7, NELL2, NEUROD6, NFATC1, NFATC3, NFIL3, NFYB, NHLRC3, NID1, NKD1, NOL10, NOTUM, NPBWR2, NPFFR1, NPLOC4, NPM3, NPY1R, NPY2R, NR4A1, NR4A3, NRG3, NRIP3, NRP1, NSMF, NT5DC1, NT5DC2, NTNG1, NTS, NUAK1, NUDT7, NUP50, NUP54, NUP62CL, NWD2, NXPH2, NXT2, OPTN, OTULINL, OXSR1, P4HA2, PANK3, PARP1, PARP8, PAXIP1, PBX1, PCDH15, PCGF3, PDGFA, PDGFB, PDHX, PDIA6, PDP2, PDZRN3, PEMT, PENK, PEPD, PGAM5, PGAP6, PHYHIPL, PIGG, PLA2G4A, PLCL2, PLD1, PLD5, PLEKHA5, PLIN2, PLK3, PLS1, PLXNA2, PLXNB2, PLXND1, POFUT1, POLD3, POLR3E, POPDC3, PPDPF, PPFIA2, PPFIBP1, PPIP5K2, PPP1R14C, PPP2R2B, PPP4R3A, PRELID3A, PRKAR1B, PRKCI, PRKCZ, PRKX, PROK2, PRR5, PRSS12, PRSS35, PRTFDC1, PTCD2, PTCHD1, PTER, PTGS2, PTN, PTPRO, PTPRR, PTPRU, PXDN, PXYLP1, QDPR, R3HCC1, R3HDM1, RAB11FIP2, RAB12, RALA, RALB, RAP1B, RAP1GDS1, RAP2A, RAPGEF5, RASA3, RASD1, RASD2, RASGRP3, RASL10B, RASL11A, RBM22, RBM5, REEP1, RGS8, RGS9BP, RHOA, RHOBTB2, RIGI, RIT2, RND3, RNF185, RNFT1, RPS2, RPS6KC1, RPS6KL1, RTKN2, SBK1, SCAMP3, SCFD1, SDF2L1, SEC14L1, SEMA5A, SEMA6D, SERINC5, SERPINB1, SERPINB5, SERPIND1, SERPINE2, SF3A1, SGCE, SGK1, SHC3, SHC4, SHISA3, SHROOM2, SHTN1, SIPA1L2, SLC16A14, SLC1A3, SLC25A13, SLC25A29, SLC25A4, SLC30A6, SLC35E3, SLC35F1, SLC39A6, SLC41A2, SLC41A3, SLC46A1, SLC49A3, SLC67A2, SLC6A7, SLC7A5, SLC9A6, SLITRK3, SMAP1, SMARCA5, SMC5, SMNDC1, SMPD3, SNX4, SNX5, SORCS1, SOX18, SPARC, SPAST, SPATA7, SQLE, SREK1, SRGAP1, SSTR1, SSU72, ST6GAL2, ST6GALNAC5, STC2, STIM2, STK16, STMN2, STMN4, STRN, STRN3, STUM, STX7, STXBP5, SUB1, SUSD4, SYT4, SYT6, TACC3, TAF5L, TAFA1, TAFA5, TAGLN3, TBC1D13, TBC1D30, TBCCD1, TCEA1, TCEANC2, TDG, TENM1, TET2, TET3, TGFB3, TGFBR1, THBS2, THOC7, TMEM120B, TMEM121, TMEM131, TMEM132D, TMEM144, TMEM163, TMEM169, TMEM196, TMEM233, TMEM234, TMEM260, TMEM38B, TMEM41A, TMEM50B, TMTC2, TPBG, TPM1, TPM3, TRAF5, TRAIP, TRAPPC3L, TRARG1, TRIB1, TRIB2, TRIL, TRIM2, TRIM36, TRIM47, TRIO, TRIP13, TRMT11, TRPC3, TRPM7, TSPAN12, TSPAN13, TSPAN2, TTC28, TTC9, TTL, TTLL4, TTYH3, TUBB6, UBE2D2, UBR3, UBXN2A, UCHL3, UNC119, UNC5C, VASH2, VAT1, VAT1L, VAV3, VCL, VCP, VDAC2, VOPP1, VPS26C, VSIR, VTN, VWC2, WARS1, WBP4, WDCP, WDR25, WDR3, WDR36, WLS, WNK2, XKR4, XYLT1, YAE1, YBX1, YIPF6, ZBTB1, ZBTB18, ZBTB38, ZCCHC14, ZCCHC9, ZCRB1, ZFAND5, ZFAT, ZFP36L1, ZMIZ1, ZNF148, ZNF365, ZNF804A
Column: pbio.2006537.s011.xlsx-Fig_2F-Cluster_I
Caption: gray bar represents a predicted TF binding site. Supporting data can be found in **S2 Data**  Underlying data for Fig 2C, 2D, 2E, 2F and 2G.(XLSX)  Click here for additional data file

Genes (462): ABCC3, ABHD17C, ACLY, ACO1, ACTN1, ACTR2, ADAM19, ADAMTS20, ADAMTS7, ADARB2, ADCYAP1, ADD3, AKAP7, AKAP9, AKIRIN2, AKR1D1, ALDH18A1, AMMECR1L, ANGPT2, ANGPTL2, AP2B1, AP3M1, ARC, ARFIP1, ARID5B, ASTN1, ATAD5, ATF3, ATP2B1, ATP8A2, AUTS2, B3GALNT2, B3GALT1, B3GALT2, BKGD, BRINP1, C11orf87, C1QL3, C1QTNF4, C1S, C6orf89, CA2, CABLES1, CACNA1D, CAPRIN2, CASP3, CCDC146, CCDC28B, CCDC80, CCDC88A, CCDC93, CCN1, CCT4, CCT5, CD44, CD80, CD9, CDC16, CDC42, CDC42SE2, CDH10, CDH7, CDH8, CDIN1, CDK14, CENPV, CEP170B, CEP43, CHIC2, CHORDC1, CHPT1, CHRDL2, CHST15, CHST8, CIT, CLCN5, CLDND1, CNN3, CNRIP1, COL1A2, COL24A1, COL3A1, COL4A1, COL5A1, COL6A3, COMTD1, CORO2A, CPT1A, CRACD, CREM, CRHR1, CROT, CTTNBP2, CXCR4, CYFIP2, CYP7B1, CYRIA, DAPK2, DARS1, DCHS2, DCP2, DCX, DDHD1, DICER1, DIRAS2, DLG2, DNAJB5, DOCK9, DPYSL3, DR1, DRD3, DTD1, DUSP26, DUSP5, DUSP6, DYNC1LI1, EDNRA, EIF3M, EIF4E, ELF1, ENOX1, EPHA8, EPHB1, EPSTI1, ERC1, ERICH1, EXOC3, F2RL2, FABP5, FAM241A, FBN2, FBXO15, FH, FILIP1L, FNDC1, FNDC3B, FNIP2, FOS, FOSL2, FUT8, FXR1, FZD1, GALNT14, GALNT2, GARNL3, GDA, GDNF, GDPD5, GET1, GLB1, GLT8D1, GMDS, GNAI3, GNAQ, GOLT1B, GPATCH11, GPC6, GPHN, GPIHBP1, GPR137B, GPR26, GPR63, GPSM2, GPX1, GRIA2, GRM3, GRPEL2, GSDME, GTF2E2, GUCY1A1, H1-0, HAPSTR1, HCN1, HCN4, HEATR1, HECA, HERPUD1, HES6, HMMR, HS3ST1, HSPA2, HTR2A, IFI27, IFRD1, IFT81, IGF1, IL1RAPL2, IQGAP2, IRF8, IRS2, ISOC1, ITGA4, JPH1, JPT1, KATNB1, KAZALD1, KCNIP1, KCNJ3, KCNJ6, KCNK10, KCNT2, KDM1B, KDR, KHDRBS3, KIF26A, KLF2, KLHL1, KLHL29, LAMA4, LARP1, LBH, LCLAT1, LDAH, LDHA, LGR5, LHFPL6, LHX9, LINGO1, LINGO2, LMNB2, LMO7, LRR1, LRRC34, LRRC3C, LRRC8B, LRRK1, LRRN3, LRRN4, LRRTM3, LSM11, LSP1, LYN, MAN2B2, MAP3K1, MBOAT2, MC5R, MCF2, MCF2L2, MCPH1, MCUB, MDH1B, MEGF11, MEMO1, MESD, MICAL3, MLC1, MMP11, MMP17, MMP2, MMRN2, MOGAT1, MRPL14, MS4A15, MSANTD1, MSANTD3, MTA3, MTG2, MTNR1B, MVB12B, MYO16, NAA15, NAV2, NCEH1, NECAB2, NEK7, NELL2, NEUROD6, NFATC1, NFATC3, NFIL3, NKD1, NOL10, NPFFR1, NPY1R, NR4A3, NRG3, NT5DC1, NTN1, NTS, NXPH2, NXT2, OPTN, OTULINL, P4HA2, PANK3, PARP1, PAXIP1, PBX1, PCDH15, PCGF3, PDGFB, PDHX, PDIA6, PDP2, PDZRN3, PEMT, PENK, PEPD, PGAM5, PGAP6, PHYHIPL, PLA2G4A, PLD1, PLD5, PLEKHA5, PLIN2, PLXNA2, PLXNB2, POLR3E, POPDC3, PPDPF, PPFIA2, PPFIBP1, PPP1R14C, PPP2R2B, PRELID3A, PRKCZ, PROK2, PRR5, PRSS35, PRTFDC1, PTER, PTGS2, PTPRR, PXDN, PXYLP1, QDPR, RALA, RALB, RAP1B, RAP1GDS1, RAPGEF5, RASA3, RASD1, RASD2, RASGRP3, RBM22, REEP1, RHOBTB2, RIGI, RIT2, RND3, RNF185, RNFT1, RPS6KC1, RPS6KL1, RTKN2, SCFD1, SEC14L1, SEMA5A, SEMA6D, SERINC5, SERPINB1, SERPINB5, SERPIND1, SF3A1, SGCE, SHC3, SHC4, SHROOM2, SHTN1, SIPA1L2, SLC16A14, SLC25A13, SLC25A29, SLC25A4, SLC30A6, SLC35E3, SLC35F1, SLC39A6, SLC41A2, SLC67A2, SLC6A7, SLC7A5, SLC9A6, SLITRK3, SMAP1, SMC5, SNX4, SNX5, SORCS1, SOX18, SPARC, SPAST, SPATA7, SQLE, SREK1, SRGAP1, SSU72, ST6GALNAC5, STC2, STIM2, STK16, STRN, STRN3, STUM, SUB1, SUSD4, TACC3, TAF5L, TAFA1, TAFA5, TAGLN3, TBC1D30, TCEA1, TCEANC2, TENM1, TET2, TGFB3, TGFBR1, TMEM131, TMEM144, TMEM163, TMEM196, TMEM233, TMEM234, TMEM260, TMEM38B, TMEM50B, TPM1, TRAPPC3L, TRIB2, TRIL, TRIM2, TRIM36, TRIM47, TRIO, TRIP13, TRMT11, TRPC3, TRPM7, TSPAN12, TSPAN13, TSPAN2, TTC9, TTL, TTLL4, TTYH3, TUBB6, UBXN2A, UNC119, UNC5C, VAV3, VCL, VCP, VOPP1, VPS26C, VSIR, VTN, VWC2, WARS1, WDR25, WDR36, XKR4, XYLT1, YAE1, YIPF6, ZBTB38, ZCCHC9, ZFAT, ZMIZ1, ZNF804A
Column: pbio.2006537.s011.xlsx-Fig_2G-Unnamed_0
Caption: gray bar represents a predicted TF binding site. Supporting data can be found in **S2 Data**  Underlying data for Fig 2C, 2D, 2E, 2F and 2G.(XLSX)  Click here for additional data file

Genes (606): ABCG2, ACD, ADAM9, ADAMTS2, ADCY1, ADGRA2, ADORA1, AGMO, AGPAT2, AHR, AIF1L, ANGPTL7, ANK1, ANLN, ANXA11, AOAH, AP5Z1, APLP2, ARHGAP18, ARHGAP24, ARHGEF10, ARHGEF3, ARL13B, ARL4A, ARL5A, ARL6IP1, ARMC3, ARMH4, ARSK, ART1, ASB1, ASB2, ASPH, ASRGL1, ATG9A, ATIC, ATOSB, ATP13A3, AURKA, AZI2, B9D1, BAG5, BARX2, BCAP29, BHLHE41, BICRA, BMP4, BMP7, BNIP3, BNIP3L, BRD1, BRINP3, BSDC1, BSN, BTBD3, BTBD6, BUD23, C3orf18, C7, CAB39L, CABP1, CACNB4, CACNG3, CALD1, CAMK1, CAMK1D, CAMKK1, CAMTA1, CC2D1B, CCDC191, CCDC50, CCDC92, CCKBR, CCNE1, CD59, CD74, CDH18, CDH19, CDH6, CDHR1, CDIP1, CDK6, CDKN1B, CDKN2C, CENPW, CEP41, CFAP410, CFD, CGN, CHD6, CHRM4, CIAO3, CIITA, CIRBP, CKB, CLCN2, CLIC6, CLSTN2, CMYA5, CNKSR2, CNNM1, COG4, COG6, COL4A5, COL5A2, COQ4, COQ7, CORO6, COTL1, CPEB3, CPLX1, CPNE3, CPNE4, CREG1, CRISPLD1, CRYBG3, CST7, CTNNAL1, CTNNBIP1, CUL4A, D2HGDH, DAAM2, DAB1, DAPK3, DBNL, DCN, DCP1A, DDX25, DELE1, DENND2D, DHRS11, DHX40, DISP3, DLC1, DLGAP1, DLK2, DMXL1, DNAJB14, DNAJC28, DNM1, DOCK11, DOK5, DPF3, DRC10, DTX3L, DUS1L, ECE1, ECI2, EDARADD, EDEM3, EDNRB, EFCAB10, EFEMP1, EFR3A, ELL, ELMOD1, EML4, ENGASE, ENO2, ENPP2, ENPP4, ENTPD3, EPDR1, ERI2, ESR1, EXOSC5, EXTL2, EXTL3, FAAP24, FAM107A, FAM13A, FAM217B, FAM221A, FAM222A, FAN1, FARSA, FAT3, FBXO2, FBXO21, FBXO32, FBXO7, FDPS, FDXR, FGF1, FGF16, FGF20, FGF6, FGFR2, FHOD3, FKBP5, FLT1, FMO5, FN3K, FNBP1, FNDC4, FNIP1, FOXO3, FRY, FUCA2, FXN, FYCO1, GABRA1, GABRA3, GALNT15, GCHFR, GDPD2, GFRA1, GGCT, GINS4, GIPC2, GJE1, GLDN, GLOD4, GPD1, GPR61, GPRC5B, GPT2, GRAMD1C, GRID1, GSS, GTF3C2, HAPLN4, HBP1, HDAC9, HECW2, HEMK1, HEMK2, HHATL, HIPK3, HMOX1, HNMT, HNRNPD, HOMER1, HPF1, HPS1, HPSE2, HRAS, HVCN1, IFT56, IGFBP1, IGSF11, IMMP2L, INPP4B, INSYN2B, IQSEC1, IQSEC3, ITIH5, ITM2C, JADE1, KANSL1, KAT7, KCNC1, KCNN2, KCTD1, KCTD20, KCTD7, KDM1A, KDSR, KIAA0513, KIAA1958, KIF1A, KIF21B, KIFAP3, KLHL32, KMT2A, KSR1, LAMP5, LAPTM5, LARP6, LARP7, LBR, LCAT, LDLRAD4, LGR4, LIN9, LMLN, LPAR1, LPIN1, LPL, LRCH3, LRRC38, LTBP1, MAGI3, MALT1, MAP2, MAP4K5, MAP7, MAPK1, MAPK12, MAPK6, MAPK8IP2, MAPK8IP3, MAPK9, MAPKAPK3, MAST4, MAT2B, MBP, MBTPS2, MDM4, MDN1, MED1, METTL22, MFAP1, MFSD6, MIB2, MICOS10, MICU3, MIMS2, MPP1, MRM1, MRPL22, MRPS6, MSL3, MSRB3, MT4, MTFR1L, MTHFD2, MTURN, MTUS1, MXRA7, MYBPC3, MYRIP, NAPB, NBR1, NCF4, NCOR2, NDFIP1, NDRG1, NECAB1, NEU4, NFU1, NFYA, NFYC, NHERF1, NKX2-1, NKX6-1, NKX6-2, NOG, NPHP3, NR0B1, NRP2, NSD3, NSF, NTN4, NTNG2, NUP98, NXPE3, OGT, OPRL1, OSTM1, OTUD3, OXR1, P2RX6, P2RY12, P4HTM, PACSIN1, PACSIN2, PAK1, PALLD, PAOX, PARVG, PAX6, PBLD, PCF11, PCMTD1, PCSK2, PCYT1A, PDE4B, PDE4DIP, PDK3, PDLIM5, PDZRN4, PEBP1, PEX13, PEX6, PFKFB3, PHAF1, PHF10, PHF21B, PHF6, PIGF, PINK1, PIP5K1C, PITPNM3, PKP4, PLA2G3, PLCB4, PLCD4, PLCL1, PLEKHB1, PLEKHB2, PLPBP, PLS3, PLTP, PMM2, PMP2, POLR2C, PPARGC1A, PPEF1, PPP1R15B, PPP1R16B, PPP1R2, PPP2R3B, PPT1, PRICKLE1, PRKAR2B, PRMT3, PRR5L, PRUNE1, PSMC3IP, PSTPIP1, PTPA, PTPDC1, PTPN3, PTPN7, PTX3, PYROXD1, QSOX1, QTRT2, RAB11FIP3, RAB14, RAB27A, RAB33B, RAB9B, RABL6, RAD18, RAD21L1, RAMP3, RANBP10, RAP1GAP2, RAPGEF2, RASGEF1B, RASGRF1, RASGRP1, RASSF7, RASSF9, RBBP6, RBM38, RBMS1, RCAN3, RFC5, RFK, RGS4, RHOB, RIC8A, RIMOC1, RIMS2, RIPK1, RMND5A, RNF111, RNF14, RNF144A, RNF38, RPS6KA3, RPUSD1, RSAD1, RYR2, S100P, S1PR1, SAMD11, SAP30L, SATB2, SCARB2, SCPEP1, SEC11C, SF3B4, SFT2D2, SGPL1, SH2B2, SH2D5, SH3BGRL2, SH3BP4, SH3TC2, SHH, SHISA4, SLC12A4, SLC16A1, SLC20A1, SLC24A2, SLC24A3, SLC25A34, SLC29A3, SLC2A1, SLC2A5, SLC35F4, SLC37A4, SLC39A8, SLC44A5, SLC9A5, SLIT3, SLITRK4, SMOX, SMPD1, SMURF1, SNAP47, SNCB, SNTG1, SNX18, SOD3, SPDEF, SPOCK2, SRM, SSTR3, ST14, ST18, ST3GAL6, ST7, STK38L, STK39, STRIP2, STX19, STX1A, SULF1, SUN2, SYNDIG1, SYT2, SYT7, SYT9, SYTL2, TADA3, TAF15, TAFA3, TAGLN, TARS3, TAS1R3, TBK1, TENT5D, TGIF1, THNSL2, THRAP3, THSD7A, THUMPD1, THUMPD2, TKFC, TLE2, TMCC2, TMCC3, TMCO4, TMED3, TMEFF2, TMEM117, TMEM125, TMEM37, TMEM39A, TMEM63A, TMEM71, TMEM94, TMTC1, TNFSF10, TOE1, TOP3B, TOR1AIP1, TPP1, TPPP, TPPP3, TREM2, TRH, TRIM59, TRMT9B, TSC22D2, TSPAN4, TSTD2, TTC39B, TTLL11, TTLL7, TTPA, UBN2, UNC5A, USP35, USP48, USPL1, VAC14, VIPR1, VPS39, VRK3, VSNL1, VSTM2B, VSTM2L, VWF, WASF3, WASHC4, WASL, WDR45B, WDR7, WIPF3, WIPI2, WNT5B, WNT7B, WTIP, YDJC, YRDC, ZBTB44, ZBTB49, ZC3H12B, ZDHHC23, ZDHHC7, ZFPM2, ZFYVE19, ZHX1, ZNF346, ZNF385B, ZNF385C, ZNF488, ZNF513, ZNF516, ZNF827
Column: pbio.2006537.s015.xlsx-S3_Fig-Cluster_III
Caption: the same colored syllables of their tutor songs. Supporting data can be found in **S6 Data**  Underlying data for S1B, S1C, S2B, S2C, S2D, S3 and S7 Figs.(XLSX)  Click here for additional data file

Genes (146): ADAM19, ADAMTS1, ADCY1, ADRA2A, ANGPTL4, ANKRD34C, AOAH, ARC, ATF3, BTBD3, BTG1, CA2, CACNB4, CAMKK1, CCN1, CD9, CDH18, CDH6, CDHR1, CDKN2C, CFD, CHIC2, CHRDL2, CHST8, CLN6, CLSTN2, CPLX1, CREM, CTH, CTXN1, CXCR4, DCN, DNAJB5, DNM1, DOK5, DPYSL3, DUSP1, DUSP10, DUSP5, DUSP6, EDARADD, EFEMP1, EIF3M, ENO2, ENPP2, ENPP4, EPHB1, EXTL2, F2RL2, FGL2, FHOD3, FOS, FOXO3, FRY, GAP43, GCAT, GDPD2, GPR3, GPX1, H1-0, HERPUD1, HSPA2, HSPA8, IFI27, IFRD1, ING1, IQSEC1, IRF8, JPT1, JUN, KCNIP2, KIFAP3, KLF2, LBH, LHFPL6, LHX9, LPL, LRRC3C, MAP2, MFSD2A, MKNK2, MLC1, MMD2, MMP15, MS4A15, MT4, MTHFD2, MTNR1B, MTURN, MYRIP, NCF4, NEFM, NKD1, NR4A1, NR4A3, NTN4, OGT, OXSR1, PALLD, PBX1, PDZRN4, PEMT, PLS3, PMP2, PPDPF, PROK2, PTGS2, RAB14, RAMP3, RASD1, RASL11A, RBM22, RBM5, RIMOC1, RPS2, RYR2, S100P, SF3A1, SGK1, SLC12A4, SLC1A3, SLC24A2, SLC44A5, SNX5, SOD3, SPARC, STMN4, STRN, TAGLN3, TGFB3, TMEM234, TMEM63A, TMEM71, TMTC1, TRIB1, TRIB2, TSPAN2, VOPP1, VSTM2B, VTN, VWF, WNT5B, WNT7B, YBX1, ZNF385B, ZNF488
Column: pbio.2006537.s012.xlsx-Fig_3B-DEseq_differentially-expressed_genes
Caption: DEseq2 and RA Cluster I genes by WGCNA. Supporting data can be found in **S3 Data**  Underlying data for Fig 3A and 3B.(XLSX)  Click here for additional data file

Genes (177): ACLY, ADAM9, ADAMTS9, ADCYAP1, AGMO, AKR1D1, ALDH1A2, ART1, ASTN1, ATF3, ATIC, B9D1, BRINP1, BSDC1, C11orf87, C7, CAMK1, CD74, CD80, CDC42SE2, CDH10, CDIP1, CDKN1B, CDKN2C, CFD, CIT, COL4A1, COL6A3, COTL1, CRYM, CYP51A1, CYRIA, DBNL, DDHD1, DLG2, DNAJB5, DOCK9, DOK5, EFR3A, EPDR1, EVL, EXOC3, FAM222A, FARSA, FKBP5, FLT1, FNDC4, FUT8, FYCO1, GABRA3, GABRA5, GABRB3, GPD1, GPR3, GPR78, GPRC5B, GPT2, GRM3, GSG1L, H1-0, HAPLN4, HMOX1, HNMT, HPF1, HRAS, HTR2A, IL1RAPL2, IRS2, JUN, KCNA1, KCNK10, KCNT2, KDM1B, KIF1A, KLF2, LBR, LCAT, LDAH, LRRN3, LSM11, LTBP1, MAPK8IP2, MAT2B, MC1R, MCUB, MEGF11, MKNK2, MPP1, MRM1, MRPS6, MT4, MTHFD2, MTNR1B, NCF4, NCOR2, NEFM, NFATC1, NID1, NKX6-1, NR0B1, NRP1, NXPH2, OSTM1, OTULINL, OXR1, P4HTM, PACSIN1, PARP1, PARVG, PDE4B, PDZRN3, PEBP1, PINK1, PLEKHB1, PLEKHB2, PLS1, PLTP, PPIP5K2, PPP1R14C, PPP1R15B, PPP1R2, PRSS12, PTN, RAB11FIP3, RBM5, RFC5, RIMS2, RPS6KL1, RPUSD1, S100P, S1PR1, SEC14L1, SERPIND1, SF3A1, SF3B4, SGCE, SHISA4, SHROOM2, SLC2A1, SLC6A7, SMOX, SOD3, SPDEF, SPOCK2, SSTR1, ST6GAL2, ST6GALNAC5, STUM, SYT2, SYT6, TBC1D30, TMED3, TMEM131, TMEM144, TMEM163, TMEM196, TMEM233, TPBG, TPP1, TRMT9B, TRPC3, TRPM7, UBR3, UCHL3, UNC5A, VAT1L, VCL, VSTM2B, VSTM2L, VWF, WARS1, WNT5B, XYLT1, YRDC, ZNF365, ZNF385B, ZNF804A
Column: pbio.2006537.s012.xlsx-Fig_3B-Unnamed_1
Caption: DEseq2 and RA Cluster I genes by WGCNA. Supporting data can be found in **S3 Data**  Underlying data for Fig 3A and 3B.(XLSX)  Click here for additional data file

Genes (23): ATF3, CDKN2C, CFD, DNAJB5, DOK5, GPR3, H1-0, JUN, KLF2, MKNK2, MT4, MTHFD2, MTNR1B, NCF4, NEFM, RBM5, S100P, SF3A1, SOD3, VSTM2B, VWF, WNT5B, ZNF385B
Column: pbio.2006537.s012.xlsx-Fig_3B-Unnamed_2
Caption: DEseq2 and RA Cluster I genes by WGCNA. Supporting data can be found in **S3 Data**  Underlying data for Fig 3A and 3B.(XLSX)  Click here for additional data file

Paper: PMC6152990 (part 2 of 2)
